Gene lists read by software from the paper's tables and supplementary files (Rummagene). Names were converted to human gene symbols, whatever the organism studied; row order is not kept.

Genes (17): MMP15, MMP28, MMP10, MMP9, MMP7, MMP12, MMP23B, MMP2, MMP13, MMP3, MMP16, MMP14, MMP17, MMP26, MMP20, MMP8, MMP24
Column: vhrm-12-287.nxml--MMP
Caption: six family groups: collagenases, gelatinases, stromelysins, matrilysins, membrane-type MMPs, and other MMPs (Figure 1; **Table 1**)  Classification of MMPsMMP-1MMP-2MMP-3MMP-7MMP-8MMP-9MMP-10MMP-11MMP-12MMP-13MMP-14MMP-15MMP-16MMP-17MMP-18MMP-19MMP-20MMP-21MMP-22MMP-23MMP-24MMP-25MMP-26MMP-28MMP-29

Paper: PMC4948699
